Paper: PMC9582744
Gene lists read by software from the paper's tables and supplementary files (Rummagene). Names were converted to human gene symbols, whatever the organism studied; row order is not kept.

Column: fpubh-10-873769.nxml--Unnamed_3
Caption: matrices were created for each implementation stage of the program: Adoption (Table 1), Implementation (**Table 2**)  Implementation Mapping process Task 2: ImplementationK10K11K12K13K14K15K16K17K18K19K20
Genes (8): KRT16 KRT19 KRT20 KRT10 KRT18 KRT17 KRT15 KRT14
